Gene lists read by software from the paper's tables and supplementary files (Rummagene). Names were converted to human gene symbols, whatever the organism studied; row order is not kept.

Genes (764): ABCB1, ABCF1, ABL1, ADA, AGER, AHR, AICDA, AIRE, AKT3, ALAS1, ALOX12, ALOX15, ALOX5, ANP32B, APOE, APP, AREG, ARG1, ARG2, ARHGDIB, ATF2, ATG10, ATG12, ATG16L1, ATG5, ATG7, ATM, B2M, B3GAT1, BAD, BATF, BATF3, BAX, BCAP31, BCL10, BCL2, BCL2L1, BCL2L11, BCL3, BCL6, BID, BIRC2, BLK, BLNK, BORCS8, BST2, BTK, BTLA, C1QA, C1QB, C1QBP, C1R, C1S, C2, C3, C3AR1, C4A, C4B, C4BPA, C5, C6, C7, C8A, C8B, C8G, C9, CAMP, CARD9, CASP1, CASP10, CASP2, CASP3, CASP8, CCL1, CCL11, CCL13, CCL15, CCL16, CCL17, CCL18, CCL19, CCL2, CCL20, CCL21, CCL22, CCL23, CCL24, CCL26, CCL3, CCL4, CCL5, CCL7, CCL8, CCND3, CCR1, CCR10, CCR2, CCR3, CCR4, CCR5, CCR6, CCR7, CCR8, CCRL2, CD14, CD160, CD163, CD164, CD19, CD1A, CD1B, CD1C, CD1D, CD1E, CD2, CD207, CD209, CD22, CD24, CD244, CD247, CD27, CD274, CD276, CD28, CD34, CD36, CD38, CD3D, CD3E, CD3G, CD4, CD40, CD40LG, CD44, CD46, CD47, CD48, CD5, CD53, CD55, CD58, CD59, CD6, CD68, CD69, CD7, CD70, CD74, CD79A, CD79B, CD80, CD81, CD82, CD83, CD86, CD8A, CD8B, CD9, CD96, CD99, CDC42, CDH5, CDKN1A, CEACAM1, CEACAM3, CEACAM6, CEACAM8, CEBPB, CFB, CFD, CFH, CFI, CFL1, CFP, CHIT1, CHUK, CIITA, CISH, CLEC4A, CLEC4E, CLEC5A, CLEC6A, CLEC7A, CLU, CMA1, CMKLR1, CR1, CR2, CRADD, CREB1, CRP, CSF1, CSF1R, CSF2, CSF2RB, CSF3, CSF3R, CTLA4, CTNNB1, CTSC, CTSG, CTSS, CUL9, CX3CL1, CX3CR1, CXCL1, CXCL10, CXCL11, CXCL12, CXCL13, CXCL2, CXCL3, CXCL5, CXCL6, CXCL8, CXCL9, CXCR1, CXCR2, CXCR3, CXCR4, CXCR6, CYBB, CYSLTR1, CYSLTR2, DAXX, DDIT3, DDX50, DEFA1, DEFB1, DEFB103A, DEFB4A, DOCK9, DPP4, DUSP4, EBI3, EDNRB, EGR1, EGR2, EIF2A, EIF2AK2, ELK1, ELP1, ENTPD1, EOMES, ERCC3, ETS1, EWSR1, F13A1, FADD, FAS, FASLG, FCAR, FCER1A, FCER1G, FCGR1A, FCGR2A, FCGR2B, FCGRT, FEZ1, FKBP5, FLT1, FLT3LG, FN1, FOS, FOXJ1, FOXP3, FPR2, FUT5, FXYD2, FYN, G6PD, GATA3, GBP1, GFI1, GNAQ, GNAS, GNB1, GNGT1, GNLY, GP1BB, GPI, GPR183, GRB2, GTF3C1, GUSB, GZMA, GZMB, GZMH, GZMK, GZMM, HAMP, HAVCR2, HDAC3, HDAC4, HFE, HIF1A, HLA-A, HLA-B, HLA-C, HLA-DMA, HLA-DMB, HLA-DOB, HLA-DPA1, HLA-DPB1, HLA-DQA1, HLA-DQB1, HLA-DRA, HLA-DRB1, HMGB1, HMGB2, HMGN1, HPRT1, HRAS, HSD11B1, HSH2D, HSPB1, HSPB2, ICAM1, ICAM2, ICAM3, ICAM4, ICAM5, ICOS, ICOSLG, IDO1, IDO2, IFI16, IFI35, IFI44, IFIH1, IFIT1, IFIT2, IFIT3, IFITM1, IFNA2, IFNA4, IFNAR1, IFNAR2, IFNB1, IFNG, IFNGR1, IFNGR2, IFNL1, IFNL2, IFNL3, IGF2R, IKBKB, IKBKE, IKBKG, IKZF1, IKZF2, IKZF3, IL10, IL10RA, IL10RB, IL11, IL11RA, IL12A, IL12B, IL12RB1, IL12RB2, IL13, IL13RA1, IL15, IL16, IL17A, IL17B, IL17F, IL17RA, IL18, IL18R1, IL18RAP, IL19, IL1A, IL1B, IL1R1, IL1R2, IL1RAP, IL1RN, IL2, IL20, IL21, IL21R, IL22, IL22RA2, IL23A, IL23R, IL26, IL27, IL2RA, IL2RB, IL2RG, IL3, IL33, IL33R, IL36R, IL4, IL4R, IL5, IL5RA, IL6, IL6R, IL6ST, IL7, IL7R, IL9, ILF3, IRAK1, IRAK2, IRAK3, IRAK4, IRF1, IRF3, IRF4, IRF5, IRF7, IRF8, IRGC, IRGM, ISG20, ITGA2B, ITGA4, ITGA5, ITGA6, ITGAE, ITGAL, ITGAM, ITGAX, ITGB1, ITGB2, ITLN1, ITLN2, JAK1, JAK2, JAK3, JUN, KCNJ2, KEAP1, KIR2DL4, KIR3DL1, KIR3DL2, KIR3DL3, KIR3DS1, KIT, KLRB1, KLRC1, KLRC2, KLRC3, KLRD1, KLRF1, KLRF2, KLRG1, KLRG2, KLRK1, KNG1, LAG3, LAIR1, LAIR2, LAMP3, LCK, LCP2, LEF1, LGALS3, LIF, LILRA1, LILRA2, LILRA3, LILRA4, LILRA5, LILRA6, LILRB1, LILRB2, LILRB3, LILRB4, LILRB5, LIMK1, LITAF, LTA, LTB, LTB4R, LTB4R2, LTBR, LTF, LTK, LY96, MAF, MAFF, MAFG, MAFK, MALT1, MAP2K1, MAP2K4, MAP2K6, MAP3K1, MAP3K5, MAP3K7, MAP3K9, MAP4K1, MAP4K2, MAP4K4, MAPK1, MAPK11, MAPK14, MAPK3, MAPK8, MAPKAPK2, MAPKAPK5, MARCO, MASP1, MASP2, MAVS, MAX, MBL2, MBP, MCL1, MEF2A, MEF2C, MEF2D, MIF, MKNK1, MME, MMP3, MMP9, MPPED1, MR1, MRC1, MS4A1, MS4A2, MSR1, MUC1, MX1, MX2, MYC, MYD88, MYL2, NCAM1, NCF4, NCR1, NEFL, NFATC1, NFATC2, NFATC3, NFATC4, NFE2L2, NFIL3, NFKB1, NFKB2, NFKBIA, NFKBIZ, NLRP3, NOD1, NOD2, NOS2, NOTCH1, NOTCH2, NOX1, NR3C1, NT5E, NUP107, OAS1, OAS2, OAS3, OASL, OAZ1, OXER1, PAX5, PDCD1, PDCD1LG2, PDCD2, PDGFA, PDGFB, PDGFRB, PECAM1, PIGR, PIK3C2G, PLA2G2A, PLA2G2E, PLA2G4A, PLA2G6, PLAAT4, PLAU, PLAUR, PLCB1, PMCH, PML, POLR1G, POLR2A, POU2F2, PPARG, PPBP, PPIA, PPP1R12B, PRDM1, PRF1, PRG2, PRKCA, PRKCB, PRKCD, PSMB10, PSMB5, PSMB7, PSMB8, PSMB9, PSMC2, PSMD7, PTAFR, PTGDR2, PTGER1, PTGER2, PTGER3, PTGER4, PTGFR, PTGIR, PTGS1, PTGS2, PTK2, PTPN2, PTPN22, PTPN6, PTPRC, PYCARD, RAC1, RAF1, RAG1, RAG2, RAPGEF2, RELA, RELB, REPS1, RHOA, RIGI, RIPK1, RIPK2, RNASEL, ROCK2, RORC, RPS6KA5, RRAD, RTRAF, RUNX1, S100A8, S100A9, S1PR1, SDHA, SELE, SELL, SELPLG, SERPING1, SH2D1A, SHC1, SIGIRR, SIGLEC1, SIRPA, SKI, SLAMF1, SLAMF6, SLAMF7, SLC2A1, SMAD2, SMAD3, SMAD5, SMAD7, SMPD3, SOCS1, SOCS3, SPP1, SRC, STAT1, STAT2, STAT3, STAT4, STAT5A, STAT5B, STAT6, STING1, SYK, SYT17, TAGAP, TAL1, TAP1, TAP2, TAPBP, TARP, TBK1, TBP, TBX21, TBXA2R, TCF4, TCF7, TFRC, TGFB1, TGFB2, TGFB3, TGFBI, TGFBR1, TGFBR2, THBS1, THY1, TICAM1, TIGIT, TIRAP, TLR1, TLR2, TLR3, TLR4, TLR5, TLR6, TLR7, TLR8, TLR9, TNF, TNFAIP3, TNFAIP6, TNFRSF11A, TNFRSF13B, TNFRSF13C, TNFRSF14, TNFRSF17, TNFRSF18, TNFRSF1B, TNFRSF4, TNFRSF8, TNFRSF9, TNFSF10, TNFSF11, TNFSF12, TNFSF13, TNFSF13B, TNFSF14, TNFSF15, TNFSF18, TNFSF4, TNFSF8, TOLLIP, TP53, TPSAB1, TRADD, TRAF1, TRAF2, TRAF3, TRAF4, TRAF5, TRAF6, TREM2, TRIM39, TSLP, TUBB, TWIST2, TYK2, TYROBP, UBB, UBE2L3, USP9Y, VCAM1, VSIR, VTN, XBP1, XCL1, XCR1, ZAP70, ZBTB16, ZEB1, ZNF205
Column: pnas.2200065119.sd01.xlsx-SI_Dataset-Probe_Name

Paper: PMC8944267
